Paper: PMC6397265
Source: Rummagene, which extracts columns of genes from supplementary tables. Genes are given as human symbols even where the study used another organism, and not in the table's order.

Column: 41598_2019_39400_MOESM1_ESM.xlsx-HLCTC_reduced_matrix-Unnamed_4
Caption: expression patterns throughout the differentiation cascade which distinguishes various cellular phenotypes (Supplementary 2: Table **S2**)  Dataset 1
Genes (172): ME1 FGF17 USP11 AMBP CNN1 TOM1L2 UNG OTX2 CRYL1 SULT1A1 CSTB CTSB RPS7 SLC2A3 MCM3 GJC1 PRPSAP2 DGAT1 RNF114 ABCB6 FGA PCSK9 FABP1 CPS1 SULT2A1 GAMT AGT GCHFR FBXO7 APOL2 SNTB1 ACAA1 PPP1R14A SDSL FTCD CTSH AKR1C3 PPP1R14B GRWD1 ANAPC7 NHP2 SLCO2A1 RNF25 TXN2 CLN3 NECAP2 APOA4 NCAPG2 ARHGAP4 PDK1 LDB1 FKBPL PLG CTSZ NRK GDAP2 UBE2C SLC2A5 RGN PDZK1 H1-4 GLB1 RB1 CALB1 AGXT APOC3 ACOX3 HP SHISA2 GPC4 NASP FXYD6 TMEM141 STBD1 ASRGL1 SFRP1 S100P NPC2 TMA7 DPP7 MPPE1 SERPING1 TGM2 PFDN1 ARIH2 TGFB1I1 NLE1 STOM PTGIS VTN FHL1 SERPINA5 GBP2 A2M CRMP1 MYL4 PBLD BKGD AIFM2 SMIM19 S100A14 S100A16 ACP1 ASGR1 ACSL5 ANPEP SAAL1 SLC19A3 MTTP PEG3 EPS8L2 TOM1 TMEM192 VAMP3 GSTK1 CYP26A1 LAMTOR3 GINS3 NAP1L1 AHSG LMBRD1 SERPINF2 LPCAT4 APOA1 FN1 SERPINA1 TTR SLC38A9 SCD LPCAT1 FST CTSA CGREF1 MAT1A CUEDC2 TPRN CKB CYCS MPZL1 GSTM3 PITHD1 VIL1 HMGA2 FGG VIM DOHH SLC17A5 CYB5A AK4 REEP6 AIF1L FAM174B TIMM29 SCARB2 FGF2 ANO6 DUSP9 TOE1 LHPP PTPN2 FRZB COMT PPAT KLF16 MVP CENPV TAGLN LRIG3 CDC123 CD99 POMK ALDH1A1
